Gene lists read by software from the paper's tables and supplementary files (Rummagene). Names were converted to human gene symbols, whatever the organism studied; row order is not kept.

Genes (47): ACTC1, ACTN2, ANKRD1, BAG3, CALR3, CAV3, CRYAB, CSRP3, CTNNA3, DES, DSC2, DSG2, DSP, EMD, FHL1, GLA, JPH2, JUP, LAMA4, LAMP2, LDB3, LMNA, MIB1, MYBPC3, MYH6, MYH7, MYL2, MYL3, MYOZ2, MYPN, NEXN, PKP2, PLN, PRDM16, PRKAG2, RBM20, SCN5A, TAFAZZIN, TCAP, TMEM43, TNNC1, TNNI3, TNNT2, TPM1, TTN, TTR, VCL
Column: MGG3-8-e1049-s001.docx-0-HGNC_ID
Caption: Maastricht received genetic counseling and testing using our 47‐cardiomyopathy gene panel with WES (Table **S1**)  Click here for additional data file

Genes (46): ACTC1, ACTN2, ANKRD1, BAG3, CALR3, CAV3, CRYAB, CSRP3, CTNNA3, DES, DSC2, DSG2, DSP, EMD, FHL1, GLA, JPH2, JUP, LAMA4, LAMP2, LDB3, LMNA, MIB1, MYBPC3, MYH6, MYH7, MYL2, MYL3, MYOZ2, MYPN, NEXN, PKP2, PLN, PRDM16, PRKAG2, RBM20, SCN5A, TCAP, TMEM43, TNNC1, TNNI3, TNNT2, TPM1, TTN, TTR, VCL
Column: MGG3-8-e1049-s001.docx-0-HGNC_symbol
Caption: Maastricht received genetic counseling and testing using our 47‐cardiomyopathy gene panel with WES (Table **S1**)  Click here for additional data file

Paper: PMC7005607
